Source: Rummagene, which extracts columns of genes from supplementary tables. Genes are given as human symbols even where the study used another organism, and not in the table's order.

Genes (8): MDH1 DDC GBE1 HPRT1 SNCA AGTR1 ACHE GLS
Column: IANN_56_2425064.nxml-Table_1-Gene

Paper: PMC11574951
